Gene lists read by software from the paper's tables and supplementary files (Rummagene). Names were converted to human gene symbols, whatever the organism studied; row order is not kept.

Genes (110): ABCB11 ADCY5 ADORA3 ANGPT1 AQP2 ARHGEF4 BMP8A BPIFB2 CABP1 CAV2 CCL14 CD209 CD3D CD3E CD40LG CD48 CD8A CDX1 CKM CLDN16 CLEC4G CLEC4M COL7A1 CYP4F2 DEF6 DKK1 DLX1 DSCAML1 EBF1 EHF EXTL1 FAM78A FAT2 FCRL3 FOXG1 FOXM1 GATA2 GDF3 GGT5 GGT6 GLP2R GPC2 GPRC5A HABP2 IFFO1 IL10RA IL2 IL5RA INA IRX5 ITGAX IYD KLK11 LBP LCA5L LCN2 LTF LY6D MATN2 MCEMP1 MISP MLF1 MMP7 MYH6 MYO1A NKX6-1 NME5 NPY NR1I3 P2RY10 PCBP3 PI3 PRAME PRG2 PRSS23 PYGM RAB34 S100A14 S100A2 S100A3 SAA1 SACK1A SGCA SH3BP2 SHROOM3 SLC22A16 SLC5A7 SPATA18 ST6GAL1 SULT1A2 SYT8 TCN1 TCP11 TFPI TH TIAM2 TIMD4 TMEM125 TMPRSS3 TNNT2 TNR TRIM63 TSPAN2 UBASH3A UNC45B UPB1 VSTM1 WFDC10B WNT2 ZSCAN31
Column: 1752-0509-5-S3-S4-S1.docx-0-Symbol
Caption: the selected genes with their methylation levels in HumanMethylation27 array. In total, we selected **1**  Additional file 1  Click here for file

Paper: PMC3287572
